Paper: PMC10252198
Source: Rummagene, which extracts columns of genes from supplementary tables. Genes are given as human symbols even where the study used another organism, and not in the table's order.

Column: ijms-24-09119.nxml--Genetic_Mutation
Genes (9): KCNJ11, TCAP, NEXN, ABCC6, MYPN, RBM20, MYH11, FLNC, MYH7
